Paper: PMC11334790
Gene lists read by software from the paper's tables and supplementary files (Rummagene). Names were converted to human gene symbols, whatever the organism studied; row order is not kept.

Column: mmc2.xlsx-Table_S1A-Supplementary_Table_1A_GeoMx_Differentially_expression_results_for_genes_in_panCK_epithelium_related_to_Figure_1
Genes (762): IKBKG, MTMR6, SH2D4A, DIO3, CASR, SCX, MDH1, PDHA1, STK39, PKN1, TMEM53, LMO4, TNP1, IL5, RANGRF, COBLL1, AK9, AK8, ALDOB, MARK3, CCL19, RGL1, CCND1, SACK1H, IL19, VWF, HOXA13, SQOR, FAM13A, MACF1, MLPH, ADAP1, EXOC3L4, KLF6, SNRPF, MINK1, CELSR3, STRN4, ERG, ANKDD1B, H4C4, HECTD2, TMEM31, SERPINB9, USP17L3, NRSN2, ANXA6, LRCOL1, GALNT5, KRTAP5-3, PRSS23, SLC35E4, HNF4A, EREG, IL17A, SIDT1, TIMP1, ADRA2A, SERPINA7, CABP5, OGN, SIRPG, C15orf62, LRIG3, ZNF888, SCCPDH, MRPL19, CHMP5, CLEC5A, MAN2A2, YJEFN3, RFLNB, TMEM43, VSTM2A, MRAP, PLD6, MAN1A2, H2BC17, ATPAF1, LLGL2, TDRD3, USHBP1, KCNN3, LDHC, TNC, IFNAR2, CD1E, CCNA1, CDCA3, TEX261, MNAT1, SPDYE3, H2BC10, TNFRSF13B, UQCRC1, C3orf70, H2AC12, APOL4, FCRL5, AFF4, ST6GALNAC1, PLA2G4B, GRIN2D, CIMAP1D, RHOH, ATP5PO, UPK1B, SPINK1, BMP6, PPP2R2C, CTSO, IGFBP5, KHDRBS3, ABCA4, YWHAQ, EPHA7, DAZL, TMEM255B, H2BC14, MAGEB17, KRT27, ITGA8, H2BC9, TDRD15, SESTD1, KCNH1, TFPI2, ZNF500, STPG1, THAP3, LAIR1, ANKS3, CHGA, FH, SDHAF3, CIITA, FBN1, IGF2BP1, CD2, SLC25A27, HCFC1, DLGAP2, CD9, CTSG, H3C2, KRT26, BMP8A, TRNP1, GPX2, PPA2, CS, HDHD3, H2BC7, HOXA9, ST3GAL4, FHL1, H2BC13, USP17L15, TMEM171, HBEGF, TYROBP, CXXC4, MAGI1, PLCB2, COLEC10, ZNF140, CPA3, PSG2, ST6GALNAC6, IMPDH2, APOB, FCGR1A, TSGA10, ECI2, H3C7, ENO2, HCST, CDK17, H2AC8, MCAM, TOP2A, B3GNT3, TXN, SCML4, ADORA3, PARVG, NAPRT, CNDP2, CD53, MPC2, RNF43, ORAI2, PODXL, ACAT2, KLRG1, C1QTNF2, ALX3, SACK1C, FAM3D, PRM2, NOVA1, ZNF335, IFNAR1, DMRTC2, ATP8B2, EFNB3, LDLRAD1, SEMA3B, LRPPRC, PHF21B, SLC7A13, DDAH1, NR4A1, YBX2, EYA2, ING1, H2BC3, BAGE5, DBI, PRAMEF10, VWA2, DCTPP1, NNAT, SELPLG, ZNF658, PTGES2, PAICS, SPATA6L, DLG4, SNAP25, LCE3A, COL17A1, P2RX5, CDO1, C1QTNF9, MYO1F, IFNW1, RAB4B, UGDH, TK1, CMAS, DUSP22, CHRNA7, PRPS1, LMNB1, SNTA1, MARCHF5, MCU, PPFIBP1, TINAGL1, H2BC11, SLC36A2, ANO6, TMEM64, SURF6, IL22RA2, OR8G1, EGR1, TMC8, SNCB, OPA1, TMOD1, MFNG, MAMSTR, CCNA2, ZMAT5, SPRING1, SETDB1, EPS8L1, CCR10, SASH3, CHCHD10, NR4A2, PRR7, CTSE, B4GALNT3, RPAIN, SH3D19, FAT3, TUFM, GPRC5A, GLS, ZNF808, TFAP2C, PLCB4, HIC1, KRTAP23-1, FEM1C, CCDC183, DNAH12, SP140, C11orf86, KALRN, DNAH14, SAMD4A, TTR, EN1, CAPN8, GPAT4, CEBPB, MAP4K1, TAL1, KRTAP3-2, H2AC17, PRMT5, OXT, EFCC1, GLO1, DDX53, PLIN4, GLRA3, DRGX, SNX20, CD320, AQP2, FAM221A, SOWAHB, BTLA, CLDN16, C5orf22, FRYL, RHOB, H1-5, HLF, ATP8B1, THBS4, MYOZ3, CDCP1, CEP76, TRIM29, TAF5L, TFR2, CEP85L, CDK1, CIAO3, ARHGAP15, NR0B1, NPRL2, GFPT1, MANEA, PPP2R2B, H4C15, LCE1D, COL5A1, NKG7, SYNE4, PREX1, FUT9, LCP2, BCL2A1, ABCA1, PIP5K1C, MT2A, NEURL1, RS1, MT1G, ARHGAP25, GIMAP8, PRSS48, SCN4A, RPA3, FAM20C, STMN1, EDNRB, H2AC14, PNOC, HMGB3, DOK2, ABHD17C, C6, PIK3CG, PTGDR, ADA2, SLC22A1, COQ3, H3C11, IRF5, FLAD1, IER3, FGF18, CXADR, PPP1R13B, IL22RA1, DIPK1A, GALNT8, SLC30A4, EVI2B, H3C15, MCM7, FADS1, POLN, PDGFD, SPACA3, RFX1, PRKDC, RHOU, KLRB1, HSD17B4, AKAP14, NDRG2, PSCA, CD8A, ZNF138, CLRN1, MAPDA, HMGA1, FDPS, SLC22A5, MEIKIN, ATG4B, HEG1, GBP5, CYP2S1, VCAN, SLCO1B1, MMP9, BHLHA15, IFNL4, LAIR2, TMEM117, CLPTM1L, AHCYL1, ATP5MC3, DNAH9, KY, LRRTM1, FAM177B, AGK, TIMP2, HGF, PYGB, IL7R, LSR, TRABD2A, NOSTRIN, C2orf81, TNK1, RASSF3, LCE2D, TXNDC5, TIMP4, APOC1, SAMD13, MTCL1, AEBP1, CHM, TRIML1, CEMIP2, SLFN12L, FGF10, MC1R, NUGGC, CASK, GAL3ST2, ESRP2, BTG2, NOL9, CDS1, SPATA46, PNLIPRP3, RASAL3, CXCR1, PRDX4, SLC34A2, SPTBN2, SATB2, OSBPL8, FXYD5, MAP1S, PRR20G, DUSP9, SCGB1D1, GNG7, HOXB13, PRRT3, KCNJ10, PCGF2, ZNF443, PGBD5, PROX2, TRIM22, CTH, ZNF680, MANF, H3C1, GAGE10, TAFA2, H3C13, CD300A, ZNF559, ST3GAL1, AHR, ABT1, COLQ, CRACDL, F12, DUSP1, IL3, EDN1, WHRN, GDF15, ZCCHC2, RGS16, SULT1C4, ATP5MK, KRTAP13-3, COX5B, FZD5, PTTG1IP, MMP28, H4C9, LRRTM4, IL21, CD1B, HLA-DRB1, H2AC16, SCGB1D2, ANGPTL4, CXCL14, GALNT6, LGALS7B, LCP1, CD55, ADORA2A, SLC8B1, NIBAN1, MLXIPL, CDH1, CLRN3, IL17F, AGPAT4, PLEKHF1, CLCA2, PRDX5, FAAH2, DOCK2, DDC, PRAG1, H3C8, KAZALD1, LTBP3, CENPX, TSPAN8, ACAT1, MDK, KIFC1, SSR1, SERTAD1, EMP3, VDR, NAT14, CCK, TMEM244, C9, DDR1, CEP70, TLR3, MUC3A, IL4I1, ZNF207, MICAL2, SGCD, COX7B, CX3CR1, KLHL32, HAAO, TGFBI, TG, PTPN5, AKR1C1, TPM1, RSU1, MXRA8, SHLD1, TAFA4, NANOGP8, RHOA, PRDM1, CARMIL1, R3HCC1L, POU2AF1, RNASE2, ACTN4, TPSD1, EFNA2, SLPI, SCPEP1, DYRK3, SCAMP5, ACSM5, S100P, UROS, POLH, MS4A5, USP17L12, NSUN6, RAB34, PPP1R1B, TSSK1B, DOCK11, EEF1AKMT1, H2AC13, MOB1B, MAN1C1, SLC9C1, ZKSCAN3, ANKDD1A, COX6C, GLCCI1, ABCD3, RPUSD3, ATF6, GPATCH11, RIT2, PRSS37, TMEM125, RBFA, HOXB5, NEDD4L, CD226, MDH2, MARCKSL1, DHX32, MMP24OS, CORO1A, PERP, ITGAX, FOS, H2BC18, EXTL3, COL5A2, SLC2A3, CD300E, H3C3, ZNF136, TFF1, TEAD3, BMP7, KRT19, CKMT1A, WFDC2, TAF1B, NOX1, CPLX2, RXRA, CTNND2, RNF186, SPAG4, HSPA4L, YES1, ERICH6B, TLR2, PFKFB2, PTPRN2, RMDN2, CREB3L1, PIDD1, PON2, LCE3B, TFE3, PPP1R14C, CDH3, ANXA3, ARHGAP31, NCF1, MUC12, EMC1, CCR8, UBE2C, NRARP, MED27, CPT1B, XCR1, GSR, CXCL9, HBA2, MED29, LNX1, RASEF, CSRNP1, SIMC1, ATRX, PARP8, CCL16, KRTAP13-2, PRPF8, ZSCAN22, TNR, INPP5D, C22orf15, CRISPLD2, IST1, TJP2, STARD10, EGF, ITLN1, CCL2, AADACL3, P2RY8, RPE65, CNN1, KDM7A, RNF141, CRP, CD28, MRPS7, SLC7A5, MUC20, CBLC, NIBAN2, TCF21, KLC3, PDZK1, SOX18, STX12, CD38, SLC6A5, CLEC2B, SMCO3, POLR2J2, CSF1R, GAGE1, GPR15LG, DNAH6, SEPTIN6, UBXN2B, SI, REG4, SLA, SLC16A2, CLEC11A, MYO1E, DOK1, DYNLRB2, RHOD, ZNF780A, LBX1, SLC12A6, USP17L11, RCL1, FERMT1, ZBTB25, TUBB4B, IDO1, GNB5, KLF1, HEPH, RFXANK, FUT6, SMIM8, PRR20A, ALDH3B1, SLC2A5, MUC5AC, SPON2, PXDC1, KRT81, CERCAM, IGFBP6, IZUMO1R, CTSW, IL16

Column: mmc2.xlsx-Table_S1B-Supplementary_Table_1B_GeoMx_Differentially_expression_results_for_genes_in_CD45_immune_cells_related_to_Figure_1
Genes (487): UBE2J1, RASSF3, PLPP2, TRIML1, NR1I2, HOXA9, FGF18, MAOA, PRM2, LNX1, TRIM29, RGS2, SDC4, SAMD13, BMP8A, SI, BEST4, TSPAN1, SLC7A13, SHROOM3, HLA-DRB1, HBEGF, LRCOL1, LEFTY2, MAP7, GOLM1, TNFRSF17, ATP5F1C, DOCK2, ABHD11, MUC3A, TFAP2B, CRP, HLF, ANO7, NOS3, ZNF90, USP17L3, SAMD4A, IL3, FOS, AFF4, CD1E, FGF10, THBS4, SLIT1, ANKMY2, CMTM4, EHHADH, CHM, LSM10, OSBPL8, TIMM8A, GUCY2C, BARX2, NOSTRIN, SYT16, CD53, PCGF2, USP17L17, NSUN6, LCE3A, FUT4, SCGB1D2, SLPI, MUC4, PERP, RGS16, FRMD1, MB, ST6GALNAC1, GPRC5A, WASL, LYZ, CD1B, NR4A1, ANO9, CES3, DYNLRB2, CREB3L1, CFD, DDAH1, SGK2, DAB2IP, PGBD5, SLC16A5, SSR4, KY, SLC16A1, BCAS1, SLC6A14, SAMD5, FRAT1, SPIRE2, SMIM8, MANF, COQ8A, DNAH14, IST1, SLC27A4, TSGA10, DSP, CTSE, ABI3, CIMAP1D, PHF21B, OPCML, IL22RA2, RESP18, HCLS1, BMP3, GLS, CFH, CCNA1, SPINK1, APOBEC3B, PTGR1, GLO1, CXCR1, LAIR2, CLCA2, IL19, UGT2A3, OTOP2, NNAT, LGALS7B, RARRES2, RNF186, RNF141, KRTAP3-2, PLEKHA2, CASR, LAMA3, SLCO1B1, DOK1, C22orf15, DDX53, KALRN, PDGFA, MEIKIN, RETREG1, GGH, TDRD15, STAB1, CLPTM1L, CDH17, SNAI2, ZNF559, RFX1, EXTL3, C1QTNF2, C2orf81, DUSP22, TNFRSF11A, SLAMF8, MZB1, USP39, SCGB1D1, ERBB3, CCL11, PPP2R2C, FDPS, GPR183, SULT1C4, C15orf62, TIMM44, SH3GL2, TMEM131L, CSTPP1, C2orf72, DLG4, LCE3B, LPIN3, CTSO, ZSCAN22, NPRL2, DLGAP2, ANTXR1, TXNDC5, TRNP1, PPY, MT1H, LRRTM1, B4GALNT3, GLOD5, TFPI2, NEO1, SPAG4, MID1IP1, ACP5, CEP85L, GAGE10, BTN3A1, TPX2, RCC2, MCAM, NAALADL2, OMP, LAPTM5, AK9, ALG10B, KLC3, PSCA, HSPA1B, AK8, ZNF808, CTNND2, RS1, IL4I1, SLC30A4, FLNB, SLC16A2, EN1, RHOD, DUSP9, PSG2, NPTN, PDPN, TAL1, CWH43, FER1L6, ATRX, ADM, TXNDC17, ERICH6B, SCCPDH, TFAP2C, KRT81, NEDD4L, SLC17A4, DHX32, ABO, EPDR1, CPB1, KGD4, IL21, HNF4A, ITGB3BP, IRF4, AMN, PIM2, VDR, CLDN18, TNFAIP2, CDHR5, SPINT2, CCL23, A2M, PTPRN2, EGR1, HSF4, PRSS23, ARHGAP31, OCLN, TMEM117, ISG20, NEBL, S100P, IGF2BP1, WDR72, REG4, EXPH5, MTIF2, MARCHF5, PTPN5, C9, CCND1, TEAD3, HLA-DMA, SLC22A5, IGF2BP3, TUFM, ZG16B, HSPA2, MEP1B, KLHL6, SSR1, DIO3, SERPING1, ABI3BP, MIER3, NCF1, TSPAN6, IGF2BP2, IL5, TTR, CCDC125, EHF, MAGI1, DOK6, EAF2, KRTAP13-2, PRAP1, IGFBP5, MUC12, PRPS1, CHDH, ADCK5, SESTD1, DNAH12, EFNB3, ZNF703, NCF4, MOV10, CCL8, HOXA13, IGF1, GDF7, CRACDL, USP17L15, EFNA2, GJB1, FGD2, MC1R, SLC2A3, HOXB6, SLC35E4, AQP3, MARK3, TSPAN7, AVPI1, CLEC5A, H3C11, SLC16A9, ANK3, CSF2RB, SYNE4, TRPM6, KRT19, AKAP5, GDA, SLC7A5, CAPN5, CD163L1, TMED1, CX3CR1, CMIP, H3C7, FCGR1A, DMBT1, ID1, SLC25A27, FGL2, MAN1A2, SPATA46, LGALS2, SCIN, PLPP3, MYH14, CHST5, CPLX2, MRAP, PODXL, RHOC, COLEC10, IFNAR1, NOVA1, RAC2, BACH2, MYO1B, C1QB, C1QC, PRAMEF10, EPHB3, BST2, B3GNT5, PAK6, SACK1B, RAP1GAP, CD27, TAFA2, SIDT1, THAP3, TSHZ1, CYTIP, SOWAHA, FEM1C, NR4A2, JUN, FAM110C, SLC2A1, PLTP, ZNF138, TMEM221, PNLIPRP3, CABP5, MED29, ANKDD1A, EVL, IL1R2, FUT2, PLCB2, TNR, SFN, DRGX, FAM20C, TSPY1, EFCC1, ARHGAP9, USP17L11, KRTAP5-3, CELSR3, IL17F, IGLL5, KCNJ10, IL17A, ARSD, C19orf81, AKAP7, RIT2, BCL2L15, KRTCAP3, KLHL32, MDH2, CHRNA7, HYAL1, ABCA4, PLAT, SH3RF2, TPSAB1, LCE1D, MCU, GMDS, CA7, SETDB1, KRT18, CNN3, PROM1, KLF1, POLH, ZNF575, TFAM, PPP1R14C, SRGN, ALX3, POLR3G, LSP1, TJP2, SLC9C1, LRRC26, VWA2, PLA2G2A, IGFALS, C1QA, CD79A, SPACA3, DHCR7, TAFA4, H3C2, C6, RGS1, MAP1LC3B2, CSNK2A2, CCR8, SLC8B1, ANXA3, STPG1, GAGE1, TMC5, MOB1B, PAICS, USH1C, JCHAIN, CENPV, POU2AF1, IDO1, C4orf33, SLC22A1, CHCHD10, ARHGAP17, DUOXA2, APOE, PDZK1, EREG, ERG, RBPMS, SMCO3, PFKFB2, PLEKHG6, LDLRAD1, CYP2J2, CLDN3, SERPINA7, PLAGL1, PLCG2, HSPA4L, KAZALD1
